Gene lists read by software from the paper's tables and supplementary files (Rummagene). Names were converted to human gene symbols, whatever the organism studied; row order is not kept.

Genes (13): ULK3 KHK DDAH2 LTBP4 MICA PROC CILP WBP2 RAB29 GPC3 CDC37 GPA33 MUCL1
Column: 13102_2025_Article_1527.nxml-Table_3-Gene

Paper: PMC12882355
